Paper: PMC12054903
Source: Rummagene, which extracts columns of genes from supplementary tables. Genes are given as human symbols even where the study used another organism, and not in the table's order.

Column: pone.0319865.s001.csv--Gene
Genes (143): MAOB, C5, TBXAS1, SLC22A6, CA12, ESRRG, PTGS1, CYP1A2, PDE4B, DRD4, KCNJ6, HTR7, TRPC5, SLC6A4, CHRM5, KCNJ5, CA4, CYP3A4, CYP2C9, ALOX5, PGR, DHFR, NISCH, CYP2B6, ADRA2B, HTR3B, ABCC8, CYP2C19, SLC12A1, ADRA2C, KCNK2, TNF, SLC47A1, ADRA1B, ACHE, NR3C1, CA1, ADRB2, CYP2D6, HSP90AA1, PPARG, CACNA1C, EGFR, CACNA1I, GLRB, AOX1, ABCB1, DRD5, GABRB1, CA7, CHRM1, GLRA1, NR3C2, HTR2A, PDE4D, BCHE, CALM1, DRD1, SIGMAR1, CA9, TRPM3, CACNA1H, CA14, GABRB2, NAPRT, KCNJ1, ADORA3, KCNH2, ADRB3, ADRA1D, HTR1E, CA6, PPARA, SCN2A, HTR5A, HTR1D, TYMS, CHRM4, HTR1B, GABRA5, OR51E2, HMGCR, PDE4A, SCN3A, TOP2A, KCNJ11, PDE5A, AR, PLA2G1B, KCNQ1, TRPA1, HTR1F, CHRM3, SCN1A, PTGS2, HTR2B, AKR1C1, CHRM2, CHRNA2, F2, ADRA2A, GABRA1, GABRG2, GABRA3, SLC6A3, AKR1C3, ADRA1A, SI, GABRA2, EBP, ESR1, LOX, SHBG, SLC12A3, CYP19A1, SERPINA6, SLCO1B1, HRH1, ACE, HRH2, TRPV3, DRD3, OPRM1, CA2, NR1I2, ADA, HTR2C, OPRD1, DRD2, ADORA1, TTR, ADRB1, SLC6A2, CHRNA1, GABRG3, ESR2, CACNA1G, TUBB, HTR6, MAOA, GABRB3, KCNA7, HTR1A

Column: pone.0319865.s006.csv--gene
Genes (16): CA4, CA9, GABRB1, ADORA1, OR51E2, MAOB, CA7, GABRA3, CA14, TNF, PDE4D, GABRG3, ADA, PDE4B, CA6, GABRA5

Column: pone.0319865.s011.docx-0-Gene
Genes (10): CHRM1, KCNH2, HTR2A, AR, CYP2D6, SI, CYP1A2, SLC6A4, HRH1, DRD2
